Paper: PMC9083528
Gene lists read by software from the paper's tables and supplementary files (Rummagene). Names were converted to human gene symbols, whatever the organism studied; row order is not kept.

Column: peerj-10-13227-s002.xlsx-Suppl_Table_2-Unnamed_1
Caption: obtained the normalized protein quantification data and the pre-computed t-test P values from the **Table S2**  Risk factor genes that are involved in apoptosis, autophagy, and mitochondrial function  Click here for additional data file
Genes (27): ACADM, BNIP3, DFFB, EBAG9, FAHD1, FBXW7, FLCN, JMY, LACTB2, LYRM7, MOAP1, MTERF2, MTO1, MTRF1, NDUFA5, PDE12, PIN4, PLEKHM1, RAB7A, SFXN4, STX17, SUCLG2, SYNJ2BP, TFB2M, TRIM39, UBE2J2, UBQLN2
